Gene lists read by software from the paper's tables and supplementary files (Rummagene). Names were converted to human gene symbols, whatever the organism studied; row order is not kept.

Genes (24): ADAM7 CASS4 CFAP418 CYFIP1 DPY19L3 ERI1 EYA2 FNDC1 KALRN LAMA4 LYPD6 MAP1B MARCHF10 PID1 PITPNB PTCH1 RARB RBFOX1 SLC6A6 TMEM106B TNS4 XKR4 ZNF230 ZNF644
Column: v1.xml-Table_v-Gene

Paper: PMC3373190
